Gene lists read by software from the paper's tables and supplementary files (Rummagene). Names were converted to human gene symbols, whatever the organism studied; row order is not kept.

Genes (6): CD9, CD59, CD47, F11R, BSG, CD81
Column: EJI-55-e202451129.nxml-TABLE_1-Affected_proteins

Genes (9): CD59, CD55, ITGA5, CD46, ITGAV, ITGA6, CD47, CD36, CD70
Column: EJI-55-e202451129-s001.pdf-2-Unnamed_0

Genes (8): SLC44A1, PVR, GYPC, BSG, CD81, MCAM, F11R, CD151
Column: EJI-55-e202451129-s001.pdf-3-Unnamed_0

Paper: PMC11830388
